Paper: PMC8399492
Source: Rummagene, which extracts columns of genes from supplementary tables. Genes are given as human symbols even where the study used another organism, and not in the table's order.

Column: pharmaceutics-13-01177.nxml--Experiment
Caption: 17 experiments were performed with three repetitions in the central point, as shown in **Table 1**  Surface response experimental design, with three variables: oil phase (1-oleoyl-rac-glycerol with Miglyol® 812—9:1, surfactant—Tween® 20 * and simvastatin), NCC and MS (F1–F17). The oil phase percentage ranged from 27% to 40%, the NCC percentage ranged from 0% to 10% and the MS percentage ranged from 0% to 50%F1F2F3F4F5F6F7F8F9F10F11F12F13F14F15F16F17
Genes (10): ATP5PF, F10, F11, F12, F2, F3, F5, F7, F8, F9
